Paper: PMC12003237
Gene lists read by software from the paper's tables and supplementary files (Rummagene). Names were converted to human gene symbols, whatever the organism studied; row order is not kept.

Column: 12672_2025_2351_MOESM7_ESM.xlsx-STable5-Supplemental_Table_5_Gene_signature_from_feature_selection_by_least_absolute_shrinkage_and_selection_operator_LASSO_and_logistic_regression_LR
Genes (19): SLC39A4, KCNJ15, ACSL6, DNAH6, ANGPT2, FTCD, SLC6A8, CNGA1, CCL19, CYP2C9, SERPINE1, PIGR, TNFSF14, RAMP3, CYP3A7, SERPINA3, ETV1, ENO1, IFIT1

Column: 12672_2025_2351_MOESM7_ESM.xlsx-STable6-Supplemental_Table_6_Gene_markers_from_feature_selection_by_Boruta_and_random_forest_RF
Genes (39): LOX, SLCO1B1, PROC, CYP2C9, GPLD1, APOM, LECT2, ITIH4, HK2, DNAH6, ETV1, SERPINA6, BCHE, CNGA1, SLC39A4, LPCAT1, CLIP2, SLC6A8, ACSL6, ENO1, KCNJ15, ABCC2, FTCD, TMPRSS6, GLS2, ANGPT2, EGLN3, FCGBP, GCNT3, CFHR5, PFKP, SPP2, SAA1, APOA2, GNMT, CYP7A1, RGN, LBP, UPB1

Column: 12672_2025_2351_MOESM7_ESM.xlsx-STable7-Supplemental_Table_7_Gene_markers_from_feature_selection_by_Recursive_Feature_Elimination_RFE_and_support_vector_machine_SVM
Genes (41): ADM, KCNJ15, ESM1, EGLN3, ANGPT2, SLCO2A1, SLC39A4, GNMT, LOX, CUX2, NRCAM, CNGA1, FTCD, SERPINA6, SLC6A8, SERPINA3, GPLD1, CYP7A1, PROC, APOA2, ENO1, CYP3A7, LBP, ACSL6, GCNT3, MYOM1, LECT2, SLC6A9, ABCC2, APOM, IFIT1, PFKP, BCHE, F5, CYP2C9, ITIH4, TNFSF14, ETV1, GLS2, FST, DUSP9
